Paper: PMC3478226
Gene lists read by software from the paper's tables and supplementary files (Rummagene). Names were converted to human gene symbols, whatever the organism studied; row order is not kept.

Column: 1476-511X-11-115.nxml--Gene
Caption: probe mixture (pre-developed TaqMan Gene Expression Assays, Applied Biosystems) in a final volume of **2**  Expression in subcutaneous adipose tissue of ceramide-metabolising enzymes in relation to adipose tissue inflammationSPTLC1SPTLC2DEGS1LASS1LASS4LASS6ASAH1UGCGSGMS1SGMS2SMPD1SMPD2SMPD3SMPD4CERKSPHK1CGTCDH5SELEVEGFHIF-1α
Genes (19): SPTLC2 CDH5 CERS6 SPHK1 SMPD4 SELE SGMS2 SMPD1 UGCG DEGS1 CERK VEGFA CERS4 SMPD2 UGT8 SPTLC1 ASAH1 SMPD3 SGMS1
